Paper: PMC7465264
Gene lists read by software from the paper's tables and supplementary files (Rummagene). Names were converted to human gene symbols, whatever the organism studied; row order is not kept.

Column: antioxidants-09-00680.nxml--Genes
Caption: the changes in the expression level of some marker genes were estimated (Table 1). **Table 6**  Changes in the expression level of genes 24 h after I/R injury relative to the intact animalsKIM-1NRF-2NF-kBIL-6IL-18iNOSeNOSAP-1Caspase-3CATPRDX1PRDX2PRDX3PRDX4PRDX5PRDX6SOD1SOD2SOD3
Genes (16): HAVCR1, NOS3, SOD1, PRDX5, SOD3, NFKB1, PRDX1, PRDX6, PRDX4, CASP3, PRDX3, PRDX2, IL6, CAT, SOD2, IL18

Column: antioxidants-09-00680.nxml--Gene
Genes (15): SOD3, PRDX1, PRDX4, PRDX5, NFKB1, HAVCR1, PRDX6, PRDX3, NOS3, PRDX2, IL18, IL6, CAT, SOD2, SOD1
